Gene lists read by software from the paper's tables and supplementary files (Rummagene). Names were converted to human gene symbols, whatever the organism studied; row order is not kept.

Genes (10): HK2, IL10, IL17A, IL2, IL4, LDHA, PDK1, PFKM, PKM, SLC2A1
Column: 12951_2025_Article_3987.nxml--Unnamed_0

Paper: PMC12888242
